Paper: PMC3637156
Gene lists read by software from the paper's tables and supplementary files (Rummagene). Names were converted to human gene symbols, whatever the organism studied; row order is not kept.

Column: pone.0062424.s004.docx-0-Gene
Caption: Biosystems, Foster City, CA, USA. The specific probes and assay IDs are presented in **Table S4**  Genes of canonical and non-canonical Wnt Pathways and the respective qPCR assay identification probes. (DOCX)  Click here for additional data file
Genes (26): MYC, TCF7, AKT1, CAMK2A, DKK3, APC, RHOA, TP53, DAAM1, WNT5A, MAPK8, PLCB1, WNT11, WNT4, PRKCA, TBP, MYB, CDH1, CCN5, PTK7, NFAT5, CTNNB1, PGK1, SPRY1, AXIN1, VANGL1
